Paper: PMC11707620
Source: Rummagene, which extracts columns of genes from supplementary tables. Genes are given as human symbols even where the study used another organism, and not in the table's order.

Column: ENE-32-e16572-s001.xlsx-Sheet1-Gene_name; ENE-32-e16572-s001.xlsx-Sheet1-Gene_Symbol
Genes (34): ATM ATP1A1 EGR2 FGD4 FXN GDAP1 GJB1 HINT1 HK1 HSPB1 IGHMBP2 INF2 KIF1B LRSAM1 MCM3AP MFN2 MME MPV17 MPZ MTMR2 MTRFR NDRG1 NEFH NEFL PMP22 POLR3B PRX SACS SBF2 SH3TC2 SLC12A6 SORD SPG7 TRPV4
